Paper: PMC9868563
Source: Rummagene, which extracts columns of genes from supplementary tables. Genes are given as human symbols even where the study used another organism, and not in the table's order.

Column: Table1.DOCX-0-Primer_names
Caption: Click here for additional data file
Genes (18): GAPDH PTPN1 PTPN11 PTPN12 PTPN13 PTPN14 PTPN18 PTPN2 PTPN20 PTPN21 PTPN22 PTPN23 PTPN3 PTPN4 PTPN5 PTPN6 PTPN7 PTPN9
